Paper: PMC12816621
Gene lists read by software from the paper's tables and supplementary files (Rummagene). Names were converted to human gene symbols, whatever the organism studied; row order is not kept.

Column: 41392_2025_2546_MOESM1_ESM.docx-0-AAAS
Genes (195): AACS, AADAC, AADAT, AANAT, AASDHPPT, AASS, ABCA1, ABCB11, ABCB4, ABCB7, ABCC1, ABCC2, ABCC3, ABCC5, ABCC8, ABCD1, ABCD4, ABCG2, ABHD10, ABHD14B, ABHD3, ABHD4, ABHD5, ABO, ACAA1, ACAA2, ACACA, ACACB, ACAD10, ACAD11, ACAD8, ACAD9, ACADL, ACADM, ACADS, ACADSB, ACADVL, ACAN, ACAT1, ACAT2, ACBD4, ACBD5, ACBD6, ACBD7, ACER1, ACER2, ACER3, ACHE, ACLY, ACMSD, ACO2, ACOT1, ACOT11, ACOT12, ACOT13, ACOT2, ACOT4, ACOT6, ACOT7, ACOT8, ACOT9, ACOX1, ACOX2, ACOX3, ACOXL, ACP5, ACP6, ACSBG1, ACSBG2, ACSF2, ACSF3, ACSL1, ACSL3, ACSL4, ACSL5, ACSL6, ACSM1, ACSM2A, ACSM2B, ACSM3, ACSM4, ACSM5, ACSM6, ACSS1, ACSS2, ACSS3, ACY1, ACY3, ADA, ADCY1, ADCY2, ADCY3, ADCY4, ADCY5, ADCY6, ADCY7, ADCY8, ADCY9, ADH1A, ADH1B, ADH1C, ADH4, ADH5, ADH6, ADH7, ADHFE1, ADI1, ADIPOQ, ADIPOR1, ADIPOR2, ADK, ADO, ADPGK, ADPRM, ADRA2A, ADRA2C, ADSL, ADSS1, ADSS2, AFMID, AGK, AGL, AGMAT, AGMO, AGPAT1, AGPAT2, AGPAT3, AGPAT4, AGPAT5, AGPS, AGRN, AGT, AGXT, AGXT2, AHCY, AHCYL1, AHR, AHRR, AIMP1, AIMP2, AIP, AK1, AK2, AK4, AK5, AK6, AK7, AK8, AK9, AKAP5, AKR1A1, AKR1B1, AKR1B10, AKR1B15, AKR1C1, AKR1C2, AKR1C3, AKR1C4, AKR1D1, AKR7A2, AKR7A3, AKR7L, AKT1, ALAD, ALAS1, ALAS2, ALB, ALDH18A1, ALDH1A1, ALDH1B1, ALDH1L1, ALDH1L2, ALDH2, ALDH3A1, ALDH3A2, ALDH3B1, ALDH3B2, ALDH4A1, ALDH6A1, ALDH7A1, ALDH9A1, ALDOA, ALDOB, ALDOC, ALOX12, ALOX12B, ALOX15, ALOX15B, ALOX5, ALOX5AP, ALOXE3, ALPI, AMACR, AMD1, MAPDA

Column: 41392_2025_2546_MOESM1_ESM.docx-0-AMDHD1
Genes (198): AMN, AMPD1, AMPD2, AMPD3, AMT, ANGPTL4, ANKRD1, AOC1, AOC2, AOC3, AOX1, APIP, APOA1, APOA2, APOA4, APOA5, APOB, APOC2, APOC3, APOE, APOM, APRT, ARF1, ARF3, ARG1, ARG2, ARNT, ARNT2, ARSA, ARSB, ARSD, ARSF, ARSG, ARSH, ARSI, ARSJ, ARSK, ARSL, ARV1, AS3MT, ASAH1, ASAH2, ASL, ASMT, ASNS, ASPA, ASPG, ASRGL1, ASS1, ATIC, ATP5F1A, ATP5F1B, ATP5F1C, ATP5F1D, ATP5F1E, ATP5MC1, ATP5MC2, ATP5MC3, ATP5ME, ATP5MF, ATP5MG, ATP5PB, ATP5PD, ATP5PF, ATP5PO, AUH, AWAT1, AWAT2, AZIN1, AZIN2, B3GALNT1, B3GALT1, B3GALT2, B3GALT4, B3GALT5, B3GALT6, B3GAT1, B3GAT2, B3GAT3, B3GNT2, B3GNT3, B3GNT4, B3GNT7, B4GALNT1, B4GALNT2, B4GALT1, B4GALT2, B4GALT3, B4GALT4, B4GALT5, B4GALT6, B4GALT7, B4GAT1, BAAT, BBOX1, BCAN, BCAT1, BCAT2, BCHE, BCKDHA, BCKDHB, BCKDK, BCO1, BCO2, BDH1, BDH2, BGN, BHMT, BHMT2, BLVRA, BLVRB, BMAL1, BMX, BPGM, BPHL, BPNT1, BPNT2, BRIP1, BSG, BST1, BTD, CA1, CA12, CA13, CA14, CA2, CA3, CA4, CA5A, CA5B, CA6, CA7, CA9, CACNA1A, CACNA1C, CACNA1D, CACNA1E, CACNA2D2, CACNB2, CACNB3, CAD, CALM1, CARM1, CARNMT1, CARNS1, CAV1, CBLIF, CBR1, CBR3, CBR4, CBS, CCNC, CD320, CD36, CD38, CD44, CDA, CDIPT, CDK19, CDK8, CDO1, CDS1, CDS2, CEMIP, CEPT1, CERK, CERS1, CERS2, CERS3, CERS4, CERS5, CERS6, CERT1, CES1, CES2, CES3, CGA, CH25H, CHAC1, CHAC2, CHAT, CHD9, CHDH, CHKA, CHKB, CHP1, CHPF, CHPF2, CHPT1, CHRM3, CHST1, CHST11, CHST12, CHST13, CHST14, CHST15, CHST2, CHST3

Column: 41392_2025_2546_MOESM1_ESM.docx-0-CHST5
Genes (198): CHST6, CHST7, CHST9, CHSY1, CHSY3, CIAO1, CIAO2B, CIAO3, CIAPIN1, CIDEA, CIDEC, CKB, CKM, CKMT1A, CKMT2, CLOCK, CLPS, CMBL, CMPK1, CNDP2, COA1, COASY, COMT, COQ10A, COQ10B, COQ2, COQ3, COQ5, COQ6, COQ7, COQ9, COX10, COX11, COX14, COX15, COX16, COX18, COX19, COX20, COX4I1, COX5A, COX5B, COX6A1, COX6B1, COX6C, COX7A2L, COX7B, COX7C, COX8A, CPNE1, CPNE3, CPNE6, CPNE7, CPOX, CPS1, CPT1A, CPT1B, CPT2, CPTP, CRAT, CREBBP, CRLS1, CROT, CRYL1, CRYM, CS, CSAD, CSGALNACT1, CSGALNACT2, CSNK1G2, CSNK2A1, CSNK2A2, CSNK2B, CSPG4, CSPG5, CTH, CTPS1, CTPS2, CTRB1, CTRB2, CTRC, CTSA, CUBN, CYB5A, CYB5B, CYB5R3, CYC1, CYCS, CYGB, CYP11A1, CYP11B1, CYP11B2, CYP17A1, CYP19A1, CYP1A1, CYP1A2, CYP1B1, CYP21A2, CYP24A1, CYP26A1, CYP26B1, CYP26C1, CYP27A1, CYP27B1, CYP2A13, CYP2A6, CYP2A7, CYP2B6, CYP2C18, CYP2C19, CYP2C8, CYP2C9, CYP2D6, CYP2E1, CYP2F1, CYP2J2, CYP2R1, CYP2S1, CYP2U1, CYP2W1, CYP39A1, CYP3A4, CYP3A43, CYP3A5, CYP3A7, CYP46A1, CYP4A11, CYP4A22, CYP4B1, CYP4F11, CYP4F12, CYP4F2, CYP4F22, CYP4F3, CYP4F8, CYP4V2, CYP51A1, CYP7A1, CYP7B1, CYP8B1, CYSLTR2, D2HGDH, DAO, DARS1, DBH, DBI, DBT, DCK, DCN, DCT, DCTD, DCTPP1, DCXR, DDAH1, DDAH2, DDC, DDHD1, DDHD2, DDO, DECR1, DECR2, DEGS1, DEGS2, DERA, DGAT1, DGAT2, DGAT2L6, DGUOK, DHCR24, DHCR7, DHFR, DHFR2, DHODH, DHRS7B, DHTKD1, DIO1, DIO2, DIO3, DLAT, DLD, DLST, DMAC2L, DMGDH, DNM2, DNPH1, DPEP1, DPEP2, DPEP3, DPYD, DPYS, DSE, DSEL, DTYMK, DUOX1, DUOX2, DUT, EBP, ECHS1

Column: 41392_2025_2546_MOESM1_ESM.docx-0-ECI1
Genes (194): ECI2, ECSIT, EEF1E1, EEFSEC, EHHADH, ELOVL1, ELOVL2, ELOVL3, ELOVL4, ELOVL5, ELOVL6, ELOVL7, ENO1, ENO2, ENO3, ENOPH1, ENPP1, ENPP2, ENPP3, ENPP6, ENPP7, ENTPD1, ENTPD2, ENTPD3, ENTPD4, ENTPD5, ENTPD6, ENTPD7, ENTPD8, EP300, EPHX1, EPHX2, EPM2A, EPRS1, ERCC2, ESD, ESRRA, ESYT1, ESYT2, ESYT3, ETFA, ETFB, ETFDH, ETHE1, ETNK1, ETNK2, ETNPPL, EXT1, EXT2, FA2H, FAAH, FAAH2, FABP1, FABP12, FABP2, FABP3, FABP4, FABP5, FABP6, FABP7, FABP9, FADS1, FADS2, FAH, FAHD1, FAM120B, FAR1, FAR2, FASN, FAU, FBP1, FBP2, FDFT1, FDPS, FDX1, FDX2, FDXR, FECH, FFAR1, FH, FHL2, FIG4, FITM1, FITM2, FLAD1, FLVCR1, FMO1, FMO2, FMO3, FMOD, FOLH1, FOLR2, FPGS, FTCD, FUT1, FUT2, FUT3, FUT4, FUT5, FUT6, FUT7, FUT9, FXN, G0S2, G6PC1, G6PC2, G6PC3, G6PD, GAA, GADL1, GALC, GALE, GALK1, GALNS, GALT, GAMT, GAPDH, GAPDHS, GART, GATM, GBA1, GBA2, GBA3, GBE1, GC, GCAT, GCDH, GCG, GCH1, GCHFR, GCK, GCKR, GCLC, GCLM, GCSH, GDA, GDE1, GDPD1, GDPD3, GDPD5, GGCT, GGPS1, GGT1, GGT5, GGT6, GGT7, GK, GK2, GK3, GLA, GLB1, GLB1L, GLCE, GLDC, GLIPR1, GLO1, GLP1R, GLRX, GLRX5, GLS, GLS2, GLTP, GLUD1, GLUD2, GLUL, GLYAT, GLYATL1, GLYATL2, GLYATL3, GLYCTK, GM2A, GMPR, GMPR2, GMPS, GNA11, GNA14, GNA15, GNAI1, GNAI2, GNAQ, GNAS, GNB1, GNB2, GNB3, GNB4, GNB5, GNG10, GNG11, GNG12, GNG13, GNG2, GNG3, POFUT3, POFUT4

Column: 41392_2025_2546_MOESM1_ESM.docx-0-GNG4
Genes (196): GNG5, GNG7, GNG8, GNGT1, GNGT2, GNMT, GNPAT, GNPDA1, GNPDA2, GNS, GOT1, GOT2, GPAM, GPAT2, GPAT3, GPAT4, GPC1, GPC2, GPC3, GPC4, GPC5, GPC6, GPCPD1, GPD1, GPD1L, GPD2, GPHN, GPI, GPIHBP1, GPS2, GPT, GPT2, GPX1, GPX2, GPX4, GRHL1, GRHPR, GSR, GSS, GSTA1, GSTA2, GSTA3, GSTA4, GSTA5, GSTK1, GSTM1, GSTM2, GSTM3, GSTM4, GSTM5, GSTO1, GSTO2, GSTP1, GSTT1, GSTT2, GSTT2B, GSTZ1, GUK1, GUSB, GYG1, GYG2, GYS1, GYS2, HAAO, HACD1, HACD2, HACD3, HACD4, HACL1, HADH, HADHA, HADHB, HAGH, HAL, HAO1, HAO2, HAS1, HAS2, HAS3, HDAC3, HDC, HELZ2, HEXA, HEXB, HGD, HGSNAT, HIBADH, HIBCH, HILPDA, HK1, HK2, HK3, HLCS, HMBS, HMGCL, HMGCLL1, HMGCR, HMGCS1, HMGCS2, HMMR, HMOX1, HMOX2, HNMT, HOGA1, HPD, HPGD, HPGDS, HPRT1, HPSE, HPSE2, HS2ST1, HS3ST1, HS3ST2, HS3ST3A1, HS3ST3B1, HS3ST4, HS3ST5, HS3ST6, HS6ST1, HS6ST2, HS6ST3, HSCB, HSD11B1, HSD11B2, HSD17B1, HSD17B10, HSD17B11, HSD17B12, HSD17B13, HSD17B14, HSD17B2, HSD17B3, HSD17B4, HSD17B7, HSD17B8, HSD3B1, HSD3B2, HSD3B7, HSP90AA1, HSP90AB1, HSPG2, HTD2, HYAL1, HYAL2, HYAL3, HYKK, IARS1, IDH1, IDH2, IDH3A, IDH3B, IDH3G, IDI1, IDI2, IDO1, IDO2, IDS, IDUA, IL4I1, IMPA1, IMPA2, IMPDH1, IMPDH2, INMT, INPP1, INPP4A, INPP4B, INPP5A, INPP5B, INPP5D, INPP5E, INPP5F, INPP5J, INPP5K, INPPL1, INS, INSIG1, INSIG2, IP6K1, IP6K2, IP6K3, IPMK, IPPK, IQGAP1, ISCA1, ISCA2, ISCU, ISYNA1, ITPA, ITPK1, ITPKA, ITPKB, ITPKC, ITPR1, ITPR2, ITPR3

Column: 41392_2025_2546_MOESM1_ESM.docx-0-IVD
Genes (197): ASPNAT, HEMK2, IYD, KARS1, KCNB1, KCNC2, KCNG2, KCNJ11, KCNS3, KDSR, KERA, KHK, KMO, KPNB1, KYAT1, KYAT3, KYNU, L2HGDH, LALBA, LARS1, LBR, LCLAT1, LDHA, LDHAL6A, LDHAL6B, LDHB, LDHC, LDLR, LGMN, LHB, LHPP, LIAS, LIPE, LIPH, LIPI, LIPT1, LIPT2, LMBRD1, LPCAT1, LPCAT2, LPCAT3, LPCAT4, LPGAT1, LPIN1, LPIN2, LPIN3, LPL, LRAT, LRP1, LRP10, LRP12, LRP2, LRP8, LRPPRC, LSS, LTA4H, LTC4S, LUM, LYPLA1, LYRM4, LYVE1, MAN2B1, MAN2B2, MAN2C1, MANBA, MAOA, MAOB, MAPKAPK2, MARCKS, MARS1, MAT1A, MAT2A, MAT2B, MBOAT1, MBOAT2, MBOAT7, MBTPS1, MBTPS2, MCAT, MCCC1, MCCC2, MCEE, MDH1, MDH2, ME1, ME2, ME3, MECR, MED1, MED10, MED11, MED12, MED13, MED13L, MED14, MED15, MED16, MED17, MED18, MED19, MED20, MED21, MED22, MED23, MED24, MED25, MED26, MED27, MED28, MED29, MED30, MED31, MED4, MED6, MED7, MED8, MED9, MFSD2A, MGLL, MGST1, MGST2, MGST3, MID1IP1, MIGA1, MIGA2, MINPP1, MIOX, MLX, MLXIPL, MLYCD, MMAA, MMAB, MMACHC, MMADHC, MMS19, MMUT, MOCOS, MOCS1, MOCS2, MOCS3, MOGAT1, MOGAT2, MOGAT3, MORC2, MPC1, MPC2, MPST, MRI1, MSMO1, MT-ATP6, MT-ATP8, MT-CO1, MT-CO2, MT-CO3, MT-CYB, MT-ND1, MT-ND2, MT-ND3, MT-ND4, MT-ND5, MT-ND6, MTAP, MTARC1, MTARC2, MTF1, MTHFD1, MTHFD1L, MTHFD2, MTHFD2L, MTHFR, MTHFS, MTM1, MTMR1, MTMR10, MTMR12, MTMR14, MTMR2, MTMR3, MTMR4, MTMR6, MTMR7, MTMR8, MTMR9, MTR, MTRR, MVD, MVK, NAALAD2, NADK, NADK2, NADSYN1, NAGLU, NAGS, NAMPT, NAPRT, NAT1, NAT2

Column: 41392_2025_2546_MOESM1_ESM.docx-0-NAXD
Genes (191): COXFA4, NAXE, NCAN, NCOA1, NCOA2, NCOA3, NCOA6, NCOR1, NCOR2, NDC1, NDOR1, NDST1, NDST2, NDST3, NDST4, NDUFA1, NDUFA10, NDUFA11, NDUFA12, NDUFA13, NDUFA2, NDUFA3, NDUFA5, NDUFA6, NDUFA7, NDUFA8, NDUFA9, NDUFAB1, NDUFAF1, NDUFAF2, NDUFAF3, NDUFAF4, NDUFAF5, NDUFAF6, NDUFAF7, NDUFB1, NDUFB10, NDUFB11, NDUFB2, NDUFB3, NDUFB4, NDUFB5, NDUFB6, NDUFB7, NDUFB8, NDUFB9, NDUFC1, NDUFC2, NDUFS1, NDUFS2, NDUFS3, NDUFS4, NDUFS5, NDUFS6, NDUFS7, NDUFS8, NDUFV1, NDUFV2, NDUFV3, NEU1, NEU2, NEU3, NEU4, NFS1, NFYA, NFYB, NFYC, NHLRC1, NME1, NME2, NME3, NME4, NMNAT1, NMNAT2, NMNAT3, NMRAL1, NMRK1, NMRK2, NNMT, NNT, NOS3, NOSIP, NOSTRIN, NPAS2, NQO1, NQO2, NR1D1, NR1H2, NR1H3, NR1H4, NRF1, NSDHL, NT5C, NT5C1A, NT5C1B, NT5C2, NT5C3A, NT5E, NT5M, NUBP1, NUBP2, NUBPL, NUDT1, NUDT10, NUDT11, NUDT12, NUDT13, NUDT15, NUDT16, NUDT18, NUDT19, NUDT3, NUDT4, NUDT5, NUDT7, NUDT9, NUP107, NUP133, NUP153, NUP155, NUP160, NUP188, NUP205, NUP210, NUP214, NUP35, NUP37, NUP42, NUP43, NUP50, NUP54, NUP58, NUP62, NUP85, NUP88, NUP93, NUP98, OAT, OAZ1, OAZ2, OAZ3, OCA2, OCRL, ODC1, OGDH, OGN, OLAH, OMD, OPLAH, ORMDL1, ORMDL2, ORMDL3, OSBP, OSBPL10, OSBPL1A, OSBPL2, OSBPL3, OSBPL5, OSBPL6, OSBPL7, OSBPL8, OSBPL9, OTC, OXCT1, OXCT2, PAH, PAICS, PANK1, PANK2, PANK3, PANK4, PAOX, PAPSS1, PAPSS2, PARP10, PARP14, PARP16, PARP4, PARP6, PARP8, PARP9, PC, PCBD1, PCCA, PCCB, PCK1, PCK2, PCTP, PCYT1A, PCYT1B, PCYT2

Column: 41392_2025_2546_MOESM1_ESM.docx-0-PDHA1
Genes (197): PDHA2, PDHB, PDHX, PDK1, PDK2, PDK3, PDK4, PDP1, PDP2, PDPR, PDSS1, PDSS2, PDXK, PDZD11, PECR, PEMT, PEX11A, PFAS, PFKFB1, PFKFB2, PFKFB3, PFKFB4, PFKL, PFKM, PFKP, PGAM1, PGAM2, PGD, PGK1, PGK2, PGLS, PGM1, PGM2, PGM2L1, PGP, PGS1, PHGDH, PHKA1, PHKA2, PHKB, PHKG1, PHKG2, PHOSPHO1, PHYH, PHYKPL, PI4K2A, PI4K2B, PI4KA, PI4KB, PIAS4, PIK3C2A, PIK3C2B, PIK3C2G, PIK3C3, PIK3CA, PIK3CB, PIK3CD, PIK3CG, PIK3R1, PIK3R2, PIK3R3, PIK3R4, PIK3R5, PIK3R6, PIKFYVE, PIP4K2A, PIP4K2B, PIP4K2C, PIP4P1, PIP5K1A, PIP5K1B, PIP5K1C, PIPOX, PISD, PITPNB, PITPNM1, PITPNM2, PITPNM3, PKLR, PKM, PLA1A, PLA2G10, PLA2G12A, PLA2G15, PLA2G1B, PLA2G2A, PLA2G2D, PLA2G2E, PLA2G2F, PLA2G3, PLA2G4A, PLA2G4B, PLA2G4C, PLA2G4D, PLA2G4E, PLA2G4F, PLA2G5, PLA2G6, PLA2R1, PLAAT1, PLAAT2, PLAAT3, PLAAT4, PLAAT5, PLB1, PLBD1, PLCB1, PLCB2, PLCB3, PLCB4, PLCD1, PLCD3, PLCD4, PLCE1, PLCG1, PLCG2, PLCH1, PLCH2, PLCZ1, PLD1, PLD2, PLD3, PLD4, PLD6, PLEKHA1, PLEKHA2, PLEKHA3, PLEKHA4, PLEKHA5, PLEKHA6, PLEKHA8, PLIN1, PLIN2, PLIN3, PLPP1, PLPP2, PLPP3, PLPP6, PM20D1, PMVK, PNLIP, PNMT, PNP, PNPLA2, PNPLA3, PNPLA4, PNPLA5, PNPLA6, PNPLA7, PNPLA8, PNPO, PODXL2, POLD1, POM121, POM121C, POMC, PON1, PON2, PON3, POR, PPA1, PPA2, PPARA, PPARD, PPARG, PPARGC1A, PPARGC1B, PPAT, PPCDC, PPCS, PPIP5K1, PPIP5K2, PPM1K, PPM1L, PPOX, PPP1CA, PPP1CB, PPP1CC, PPP1R3C, PPP2CA, PPP2CB, PPP2R1A, PPP2R1B, PPP2R5D, PPT1, PPT2, PRELP, PRKAA2, PRKAB2, PRKACA, PRKACB, PRKACG, PRKAG2, PRKAR1A, PRKAR1B, PRKAR2A, PRKAR2B

Column: 41392_2025_2546_MOESM1_ESM.docx-0-PRKCA
Genes (199): PRKD1, PRKD2, PRKD3, PRKG2, PRODH, PRODH2, PRPS1, PRPS1L1, PRPS2, PRSS1, PRSS3, PRXL2B, PSAP, PSAT1, PSMA1, PSMA2, PSMA3, PSMA4, PSMA5, PSMA6, PSMA7, PSMA8, PSMB1, PSMB10, PSMB11, PSMB2, PSMB3, PSMB4, PSMB5, PSMB6, PSMB7, PSMB8, PSMB9, PSMC1, PSMC2, PSMC3, PSMC4, PSMC5, PSMC6, PSMD1, PSMD10, PSMD11, PSMD12, PSMD13, PSMD14, PSMD2, PSMD3, PSMD4, PSMD5, PSMD6, PSMD7, PSMD8, PSMD9, PSME1, PSME2, PSME3, PSME4, PSMF1, PSPH, PSTK, PTDSS1, PTDSS2, PTEN, PTGDS, PTGES, PTGES2, PTGES3, PTGIS, PTGR1, PTGR2, PTGS1, PTGS2, PTPMT1, PTPN13, PTS, PUDP, PXMP2, PYCR1, PYCR2, PYCR3, PYGB, PYGL, PYGM, QARS1, QDPR, QPRT, RAB14, RAB4A, RAB5A, RAE1, RAN, RANBP2, RAP1A, RAPGEF3, RAPGEF4, RARS1, RBKS, RBP1, RBP2, RBP4, RDH11, RETSAT, RFK, RGL1, RHCE, RHD, RIDA, RIMKLA, RIMKLB, RNLS, RORA, RPE, RPEL1, RPIA, RPL10, RPL10A, RPL10L, RPL11, RPL12, RPL13, RPL13A, RPL14, RPL15, RPL17, RPL18, RPL18A, RPL19, RPL21, RPL22, RPL22L1, RPL23, RPL23A, RPL24, RPL26, RPL26L1, RPL27, RPL27A, RPL28, RPL29, RPL3, RPL30, RPL31, RPL32, RPL34, RPL35, RPL35A, RPL36, RPL36A, RPL36AL, RPL37, RPL37A, RPL38, RPL39, RPL39L, RPL3L, RPL4, RPL41, RPL5, RPL6, RPL7, RPL7A, RPL8, RPL9, RPLP0, RPLP1, RPLP2, RPS10, RPS11, RPS12, RPS13, RPS14, RPS15, RPS15A, RPS16, RPS17, RPS18, RPS19, RPS2, RPS20, RPS21, RPS23, RPS24, RPS25, RPS26, RPS27, RPS27A, RPS27L, RPS28, RPS29, RPS3, RPS3A, RPS4X, RPS4Y1, RPS4Y2, RPS5, RPS6, RPS7, RPS8, RPS9

Column: 41392_2025_2546_MOESM1_ESM.docx-0-RPSA
Genes (195): RRM1, RRM2, RRM2B, RTEL1, RUFY1, RXRA, RXRB, SACM1L, SAMD8, SAMHD1, SAR1B, SARDH, SARS1, SAT1, SBF1, SBF2, SC5D, SCAP, SCD, SCD5, SCLY, SCO1, SCO2, SCP2, SDC1, SDC2, SDC3, SDC4, SDHA, SDHB, SDHC, SDHD, SDS, SDSL, SEC13, SEC23A, SEC24A, SEC24B, SEC24C, SEC24D, SECISBP2, SEH1L, SELENOI, SEM1, SEPHS2, SEPSECS, SERINC1, SERINC2, SERINC3, SERINC4, SERINC5, SERPINA6, SGMS1, SGMS2, SGPL1, SGPP1, SGPP2, SGSH, SHMT1, SHMT2, SHPK, SIN3A, SIN3B, SLC10A1, SLC10A2, SLC16A1, SLC16A3, SLC16A8, SLC19A1, SLC19A2, SLC19A3, SLC22A13, SLC22A5, SLC23A1, SLC23A2, SLC25A1, SLC25A10, SLC25A11, SLC25A12, SLC25A13, SLC25A14, SLC25A15, SLC25A16, SLC25A17, SLC25A19, SLC25A2, SLC25A20, SLC25A21, SLC25A27, SLC25A28, SLC25A32, SLC25A37, SLC25A44, SLC26A1, SLC26A2, SLC27A1, SLC27A2, SLC27A3, SLC27A5, SLC2A1, SLC2A2, SLC2A3, SLC35B2, SLC35B3, SLC35D1, SLC35D2, SLC36A4, SLC37A1, SLC37A2, SLC37A4, SLC3A2, SLC44A1, SLC44A2, SLC44A3, SLC44A4, SLC44A5, SLC45A2, SLC46A1, SLC51A, SLC51B, SLC52A1, SLC52A2, SLC52A3, SLC5A5, SLC5A6, SLC5A8, SLC6A11, SLC6A12, SLC6A7, SLC6A8, SLC7A5, SLC9A1, SLCO1A2, SLCO1B1, SLCO1B3, SLCO2B1, SMARCD3, SMOX, SMPD1, SMPD2, SMPD3, SMPD4, SMS, SNAP25, SORD, SP1, SPHK1, SPHK2, SPNS2, SPR, SPTLC1, SPTLC2, SPTLC3, SPTSSA, SPTSSB, SQLE, SQOR, SRD5A1, SRD5A2, SRD5A3, SREBF1, SREBF2, SRM, SRR, ST3GAL1, ST3GAL2, ST3GAL3, ST3GAL4, ST3GAL6, ST6GALNAC6, STAB2, STAR, STARD10, STARD3, STARD3NL, STARD4, STARD5, STARD6, STARD7, STK11, STS, STX1A, STXBP1, SUCLA2, SUCLG1, SUCLG2, SULT1A1, SULT1A2, SULT1A3, SULT1A4, SULT1B1, SULT1C2, SULT1C4, SULT1E1, SULT2A1

Column: 41392_2025_2546_MOESM1_ESM.docx-0-SULT2B1
Genes (143): ST6GALNAC6, SULT2B1, SULT4A1, SULT6B1, SUMF1, SUMF2, SUMO2, SUOX, SURF1, SYNJ1, SYNJ2, SYT5, TACO1, TALDO1, TAT, TBL1X, TBL1XR1, TBXAS1, TCN1, TCN2, TDO2, TECR, TECRL, TGS1, TH, THEM4, THEM5, THRAP3, THRSP, THTPA, TIAM2, TIMMDC1, TIPE1, TIPE2, TIPE3, TK1, TK2, TKFC, TKT, TM7SF2, TMEM126B, TMEM186, TMEM86B, TMLHE, TNFAIP8, TNFRSF21, TPH1, TPH2, TPI1, TPK1, TPMT, TPO, TPR, TPST1, TPST2, TPTE, TPTE2, TRAP1, TRIB3, TRMT112, TSHB, TSPO, TSPOAP1, TST, TSTD1, TTPA, TTR, TXN, TXN2, TXNRD1, TYMP, TYMS, TYR, TYRP1, UBA52, UBB, UBC, UBE2I, UBIAD1, UCK1, UCK2, UCKL1, UCP1, UCP2, UCP3, UGCG, UGDH, UGP2, UGT1A1, UGT1A10, UGT1A3, UGT1A4, UGT1A5, UGT1A6, UGT1A7, UGT1A8, UGT1A9, UGT2A1, UGT2A2, UGT2A3, UGT2B10, UGT2B11, UGT2B15, UGT2B17, UGT2B28, UGT2B4, UGT2B7, UGT3A1, UGT3A2, UGT8, UMPS, UPB1, UPP1, UPP2, UQCR10, UQCR11, UQCRB, UQCRC1, UQCRC2, UQCRFS1, UQCRH, UQCRQ, UROC1, UROD, UROS, UST, VAC14, VAMP2, VAPA, VAPB, VCAN, VDAC1, VDR, VKORC1, VKORC1L1, VNN1, VNN2, WASL, XDH, XYLB, XYLT1, XYLT2, ZDHHC21

Column: 41392_2025_2546_MOESM1_ESM.docx-6-ABCB1
Genes (9): ACE, ACE2, ALDOA, ALOX5AP, APEX1, ASS1, BAX, BID, CA9

Column: 41392_2025_2546_MOESM1_ESM.docx-6-CCND1
Genes (9): CCN2, CCR7, CDH1, CXCR4, E2F3, EDN1, EGLN3, ENO1, ERCC2

Column: 41392_2025_2546_MOESM1_ESM.docx-6-FGF2
Genes (9): GAPDH, HBEGF, HIF1A, ITGB2, LDHA, LOX, MET, MICA, MIF

Column: 41392_2025_2546_MOESM1_ESM.docx-6-MMP2
Genes (9): MUC1, MUC3A, NR3C1, NR4A1, NT5E, PFKFB3, PGK1, PIK3CA, PLAU

Column: 41392_2025_2546_MOESM1_ESM.docx-6-PTGES
Genes (9): RECK, SDHB, SERPINE1, SLC2A1, SOCS1, STAT3, TFRC, TGFB3, TIMP2

Column: 41392_2025_2546_MOESM1_ESM.docx-6-TLR2
Genes (6): TUBB3, TWIST1, VEGFB, VHL, VIM, ZNF217

Column: 41392_2025_2546_MOESM1_ESM.docx-7-Proteins
Genes (22): ACOT9, CALU, CNPY4, DNAJB11, FKBP2, FKBP9, GANAB, HSP90B1, HYOU1, LAS1L, NMRAL1, P4HA1, P4HA2, PDIA3, PLOD2, PTPN21, RBBP7, RCOR1, RPE, TAF6, TAOK1, YTHDF3
